Source: Rummagene, which extracts columns of genes from supplementary tables. Genes are given as human symbols even where the study used another organism, and not in the table's order.

Genes (25): CEBPB QKI SMARCA4 MAP4K4 CDK1 SFPQ FAS GSR ERBB2 TGFB3 NEUROG1 PML TXNRD1 TP53 FOXO1 PGR TGFB1 PPARGC1A MKNK1 SENP1 NRG1 CAV1 THBS4 BACH1 PARP1
Column: PMIC-22-2200018-s004.docx-0-Upstream_Regulators
Caption: proteins may play key roles in differentially regulating IPF MPC function (Figure 1C, Table **S3**)  Supplemental information  Click here for additional data file

Paper: PMC9541064
